Gene lists read by software from the paper's tables and supplementary files (Rummagene). Names were converted to human gene symbols, whatever the organism studied; row order is not kept.

Genes (7): ADCY4, AHRR, BANP, CDC42BPB, CHD5, GFI1, TOLLIP
Column: nihpp-2024.07.15.24310422v1.nxml-Table_2-Gene; media-1.pdf-3-Unnamed_2

Genes (5): AHRR, BANP, BCL11B, CDC42BPB, FERD3L
Column: nihpp-2024.07.15.24310422v1.nxml-Table_3-Gene

Genes (9): ADCY4, AHRR, BANP, BCL11B, CDC42BPB, CHD5, FERD3L, GFI1, TOLLIP
Column: media-1.pdf-4-Unnamed_1; media-1.pdf-6-Unnamed_1; media-1.pdf-7-Unnamed_1; media-1.pdf-9-Gene; media-1.pdf-10-Unnamed_1; and 1 more

Paper: PMC11275670
